Gene lists read by software from the paper's tables and supplementary files (Rummagene). Names were converted to human gene symbols, whatever the organism studied; row order is not kept.

Genes (8): ABCD4, LMBRD1, MMACHC, MMADHC, MTHFR, MTR, MTRR, TCN2
Column: jmotherandchild-24-039.nxml--Unnamed_1

Paper: PMC8518101
